Gene lists read by software from the paper's tables and supplementary files (Rummagene). Names were converted to human gene symbols, whatever the organism studied; row order is not kept.

Genes (20): ABCB1, ABCG2, AKR1B1, ALOX5, CASP3, CXCR4, CYP1A2, CYP2C9, CYP2D6, CYP2E1, CYP3A4, EGFR, ESR1, KDR, PTGS2, RELA, TLR9, TNF, TP53, VEGFA
Column: ao2c01897.nxml--gene
Caption: binding energies of emodin and core protein were less than—6 kcal/mol, as shown in **Table 5**  Docking Information of Emodin and Core TargetsreceptorVEGFAPTGS2TNFCASP3TP53

Genes (5): CASP3, PTGS2, TNF, TP53, VEGFA
Column: ao2c01897.nxml--Unnamed_0
Caption: binding energies of emodin and core protein were less than—6 kcal/mol, as shown in **Table 5**  Docking Information of Emodin and Core TargetsreceptorVEGFAPTGS2TNFCASP3TP53

Paper: PMC9260753
